Paper: PMC3717573
Gene lists read by software from the paper's tables and supplementary files (Rummagene). Names were converted to human gene symbols, whatever the organism studied; row order is not kept.

Column: v1.xml-Table_1-Chick
Genes (6): CHD7, NSMF, PROK2, SPRY4, TAC3, TACR3
